Paper: PMC7954118
Source: Rummagene, which extracts columns of genes from supplementary tables. Genes are given as human symbols even where the study used another organism, and not in the table's order.

Column: Table1.docx-1-Supplemental_Table_2_Different_CNV_patterns_occur_in_TCGA_glioma_samples_n_598_1; Table1.docx-4-LARs; Table1.docx-5-Unnamed_0
Caption: Click here for additional data file
Genes (33): KAT6A, HDAC3, HDAC5, HDAC9, SIRT1, SLC16A10, SIRT2, SIRT5, SIRT6, HDAC4, SIRT3, HDAC1, ESCO2, HDAC2, HDAC6, SIRT4, KAT7, SIRT7, KAT5, HNF1A, HDAC10, HDAC8, KAT2A, EP300, HDAC11, ESCO1, HAT1, KAT6B, KAT2B, KAT8, CREBBP, HDAC7, LEF1
